Paper: PMC6508528
Source: Rummagene, which extracts columns of genes from supplementary tables. Genes are given as human symbols even where the study used another organism, and not in the table's order.

Column: PLD3-2-e00017-s002.docx-4-Gene
Caption: with a total of 13 SNPs with a frequency of 1.23 SNP/100 Kb (Figure **S1**)  Click here for additional data file
Genes (5): MSH2, MSH3, MSH4, MSH5, MSH6
